Paper: PMC11383595
Source: Rummagene, which extracts columns of genes from supplementary tables. Genes are given as human symbols even where the study used another organism, and not in the table's order.

Column: jciinsight-9-178050-s220.pdf-6-gene_name
Genes (50): ACYP1 AFDN AKR7A2 ARF3 ATP5IF1 B2M C1QTNF5 CBX1 CD9 CIAPIN1 CLU COL1A1 DBNL DCD EFNA5 EIF2B2 FAM3C FEN1 FLG FLG2 FLII GALE GLUL GM2A GOLM1 GPNMB HEBP1 ICOSLG IST1 MAN1A1 MYDGF NID2 PCDH7 PCSK5 PHPT1 PIK3R1 PLRG1 PPIC RABGGTB RIDA RPS23 SDF2 SERPINA1 SERPINF1 SHPK STX7 TFPI2 TIPRL TSPAN4 UBE2M

Column: jciinsight-9-178050-s220.pdf-8-gene_id
Genes (153): ABCC3 ACSM3 ACTC1 ADAMTS15 ADAMTS5 ADAMTS6 ADGRA2 ADGRG6 ADSS1 AMIGO2 AMTN ANKRD37 ANOS1 AOX1 BDKRB2 BEND5 BMP6 C3 C4BPB CADM2 CALD1 CBX2 CCDC80 CCN2 CDC42BPG CLCN4 CLMN COL1A1 COL20A1 COL26A1 COL4A1 COL4A3 COL4A4 CORO2B DGKI DOK3 EDIL3 EFEMP1 EPHB2 FGF1 FIBCD1 FN1 FNDC1 FOXL1 FOXS1 FRAT1 FRAT2 FRY FSCN1 GDF6 GIPR GPR146 GRB7 GRM1 HBP1 HERC3 HILPDA HIVEP1 HR IFFO2 IGFBP3 IQCN ITGB3 ITGBL1 JMY JUP KANK3 KCND3 KCNH5 KIAA0040 KLHL24 KRT13 KRT33B KRT86 LANCL2 LARGE1 LIMD2 LOX LRRC15 LTBP2 LUZP2 MAMDC2 MARCHF4 MDGA1 MFAP3L MFAP4 MOB3B MOXD1 MRC2 MUC1 MYOCD MYOM1 NALCN NEDD9 NEK7 NLRP1 NPPB NPR3 NT5E NUAK1 OPN3 OTUD1 PDGFB PDK4 PELI2 PLCB4 PLXND1 PPME1 PRKCH PSD2 PTPRB RASD2 RASGRF1 RASGRP1 RBMS3 RECK REPS2 RGS7BP RIMKLA RIMS1 RNF180 S1PR3 SCN9A SEMA3F SEMA7A SERPINE1 SERTAD4 SGK1 SIM2 SIRPA SLC16A12 SLC1A1 SPINT1 STAT5A STK38L SULT1B1 SULT1E1 TAGLN TCAF2 TCP11L2 TGFA TGM1 TGM2 TMC3 TMEM130 TNS1 TP53I11 TRHDE TRPC4 VGLL3 WNT3 WNT5B YPEL1

Column: jciinsight-9-178050-s220.pdf-8-gene_name
Genes (152): ABCC3 ACSM3 ACTC1 ADAMTS15 ADAMTS5 ADAMTS6 ADGRA2 ADGRG6 ADSS1 AMIGO2 AMTN ANKRD37 ANOS1 AOX1 BDKRB2 BEND5 BMP6 C3 C4BPB CADM2 CALD1 CBX2 CCDC80 CCN2 CDC42BPG CLCN4 CLMN COL1A1 COL20A1 COL26A1 COL4A1 COL4A3 COL4A4 CORO2B DGKI DOK3 EDIL3 EFEMP1 EPHB2 FGF1 FIBCD1 FN1 FNDC1 FOXL1 FOXS1 FRAT1 FRAT2 FRY FSCN1 GDF6 GIPR GPR146 GRB7 GRM1 HBP1 HERC3 HILPDA HIVEP1 HR IFFO2 IGFBP3 IQCN ITGB3 ITGBL1 JMY JUP KANK3 KCND3 KCNH5 KIAA0040 KLHL24 KRT13 KRT33B KRT86 LANCL2 LARGE1 LIMD2 LOX LRRC15 LTBP2 LUZP2 MAMDC2 MDGA1 MFAP3L MFAP4 MOB3B MOXD1 MRC2 MUC1 MYOCD MYOM1 NALCN NEDD9 NEK7 NLRP1 NPPB NPR3 NT5E NUAK1 OPN3 OTUD1 PDGFB PDK4 PELI2 PLCB4 PLXND1 PPME1 PRKCH PSD2 PTPRB RASD2 RASGRF1 RASGRP1 RBMS3 RECK REPS2 RGS7BP RIMKLA RIMS1 RNF180 S1PR3 SCN9A SEMA3F SEMA7A SERPINE1 SERTAD4 SGK1 SIM2 SIRPA SLC16A12 SLC1A1 SPINT1 STAT5A STK38L SULT1B1 SULT1E1 TAGLN TCAF2 TCP11L2 TGFA TGM1 TGM2 TMC3 TMEM130 TNS1 TP53I11 TRHDE TRPC4 VGLL3 WNT3 WNT5B YPEL1

Column: jciinsight-9-178050-s220.pdf-9-gene_id
Genes (62): ADAMTS14 ADAT2 ALDH1A1 ATP10B BBOX1 CACNA1D CNGB3 COLEC12 CRACDL CTSK CXCL12 CYP1B1 DCLK1 FLVCR2 FOSL1 GDF5 GLDC HERC6 HLF HRNR HS3ST1 IFIT2 ITPKB KCNK12 KCP KCTD4 KIF6 LRRC7 MAGED4 MAP1A MFRP NID2 NTRK2 NUDT14 OSGIN1 OVCH1 PCP4 PHLDA1 PKD1L2 PNLIPRP3 POLR2J3 PPARGC1A PRKAR2B PRKCB PSAT1 RAB27B RCAN2 RIDA S1PR1 SAMD5 SERPINF1 SLC45A2 SPAG17 SPMIP1 SULT1C2 TM4SF18 TRIB2 TRIM47 TSPAN10 TYR TYRP1 USH2A
